Paper: PMC10908142
Source: Rummagene, which extracts columns of genes from supplementary tables. Genes are given as human symbols even where the study used another organism, and not in the table's order.

Column: 12889_2024_18084_MOESM1_ESM.docx-0-S_no
Genes (18): KRT1, KRT10, KRT14, KRT15, KRT16, KRT17, KRT18, KRT19, KRT20, KRT23, KRT24, KRT25, KRT26, KRT3, KRT4, KRT5, KRT7, KRT9
